Source: Rummagene, which extracts columns of genes from supplementary tables. Genes are given as human symbols even where the study used another organism, and not in the table's order.

Genes (5): KDR, GAPDH, KITLG, VEGFA, CXCR4
Column: ijo-40-04-1097.nxml--mRNA
Caption: antisense primers and the predicted sizes of the RT-PCR reaction products are shown in **Table I**  The oligonucleotide sequences of the primers used in this study and the predicted sizes of the PCR productsCDSCFc-KitCXCR4IFN-βVEGFVEGFR2GAPDH

Paper: PMC3584621
